Source: Rummagene, which extracts columns of genes from supplementary tables. Genes are given as human symbols even where the study used another organism, and not in the table's order.

Genes (6): DCTN2, DCTN4, DCTN5, DCTN6, DCTN1, DCTN3
Column: main.nxml-Table_2-DCTN_subunits; main.nxml-Table_3-DCTN_subunits; main.nxml-Table_4-DCTN_subunits; main.nxml-Table_5-DCTN_subunits; main.nxml-Table_6-DCTN_subunits

Paper: PMC11791803
